Gene lists read by software from the paper's tables and supplementary files (Rummagene). Names were converted to human gene symbols, whatever the organism studied; row order is not kept.

Genes (10): GAPDH, IL10, IL13, IL15, IL2, IL22, IL4, IL5, IL6, IL7
Column: Table_1.docx-0-Primers
Caption: the Ct values of GAPDH and the target gene. Primers used are summarized in **Supplementary Table 1**  Click here for additional data file

Paper: PMC8498567
